Paper: PMC6831607
Source: Rummagene, which extracts columns of genes from supplementary tables. Genes are given as human symbols even where the study used another organism, and not in the table's order.

Column: 41598_2019_52515_MOESM1_ESM.docx-0-Table_S1_Genes_considered_in_pathway_analyses
Caption: PTEN, NOTCH1 and EGFR were found to be scattered throughout the genes (Supplementary Fig **S1B**)  Supplementary Information
Genes (15): AKT1, AKT2, AKT3, MTOR, PDK1, PIK3C2B, PIK3CA, PIK3CB, PIK3CG, PIK3R1, PIK3R2, PTEN, RICTOR, TSC1, TSC2

Column: 41598_2019_52515_MOESM1_ESM.docx-0-Table_S1_Genes_considered_in_pathway_analyses_2
Caption: PTEN, NOTCH1 and EGFR were found to be scattered throughout the genes (Supplementary Fig **S1B**)  Supplementary Information
Genes (14): BRAF, HRAS, KRAS, MAP2K1, MAP3K1, MAP3K13, MAPK1, MAPK3, NF1, NF2, NRAS, RAF1, SHC1, SHC2

Column: 41598_2019_52515_MOESM1_ESM.docx-0-Table_S1_Genes_considered_in_pathway_analyses_3
Caption: PTEN, NOTCH1 and EGFR were found to be scattered throughout the genes (Supplementary Fig **S1B**)  Supplementary Information
Genes (17): DDR2, EGFR, EPHA1, EPHA2, EPHA3, EPHA5, ERBB2, ERBB3, ERBB4, FGFR1, FGFR3, FGFR4, IGF1R, IGF2R, MET, PDGFRA, PDGFRB

Column: 41598_2019_52515_MOESM1_ESM.docx-0-Table_S1_Genes_considered_in_pathway_analyses_4
Caption: PTEN, NOTCH1 and EGFR were found to be scattered throughout the genes (Supplementary Fig **S1B**)  Supplementary Information
Genes (13): ATM, ATR, BRCA1, BRCA2, DDR1, MLH1, MLH3, MSH2, MSH3, MSH6, RAD50, RAD51, RAD51D

Column: 41598_2019_52515_MOESM1_ESM.docx-0-Table_S1_Genes_considered_in_pathway_analyses_5
Caption: PTEN, NOTCH1 and EGFR were found to be scattered throughout the genes (Supplementary Fig **S1B**)  Supplementary Information
Genes (13): CCND1, CCND2, CCNE1, CDK12, CDK13, CDK4, CDK6, CDK8, CDKN1B, CDKN2A, CDKN2B, CDKN2C, RB1
